Paper: PMC10050597
Source: Rummagene, which extracts columns of genes from supplementary tables. Genes are given as human symbols even where the study used another organism, and not in the table's order.

Column: Table_2.xlsx-Sheet1-Supplementary_Table_2_72_cuproptosis-related_DEGs; Table_1.xlsx-Sheet1-Supplementary_Table_1_Differential_analysis_results_of_three_cuproptosis_subtypes
Caption: a univariate Cox regression analysis on 72 DEGs identified by cuproptosis-related LUAD clusters ( **Supplementary Table 2**)  Click here for additional data file
Genes (71): ABCA3, ADGRF1, ADH1B, AKR1B10, AKR1C1, AKR1C3, AOC1, AQP1, AQP3, ATP13A4, BPIFA1, C16orf89, C4BPA, C9orf152, CACNA2D2, CDKN2A, CDKN2B, CPB2, CPS1, CRABP2, CYP24A1, CYP4B1, DPP4, DUSP4, FGA, FGG, FGL1, FOLR1, GGTLC1, GJB1, GKN2, GLS, GPR87, GPX2, ID1, IL37, INSL4, IRX2, LRRN4, MMP13, MSLN, MSMB, MUC5AC, MUC5B, MYBL2, NAPSA, PGC, PIGR, PLAU, RASD1, RPS4Y1, S100P, SCGB3A1, SCGB3A2, SERPIND1, SFTPB, SFTPC, SFTPD, SLC7A2, SPINK1, SUSD2, TESC, TFF1, TFF3, TFPI2, TNNT1, TPX2, TSPAN8, UBE2C, VSIG2, WIF1
